Paper: PMC13720600
Gene lists read by software from the paper's tables and supplementary files (Rummagene). Names were converted to human gene symbols, whatever the organism studied; row order is not kept.

Column: Supplementaryfile1.docx-1-Gene
Genes (19): HOXD3, TMEM132E, PLCL1, MUSK, NLRC5, NEIL2, UPP1, CHUK, OR51D1, LYPD3, LDB3, OR4K17, PPBP, PIEZO1, SLC2A12, PTGS1, S100A2, NECTIN1, GARIN4

Column: Supplementaryfile1.docx-3-Gene_Symbol
Genes (19): ABCC2, UGT1A1, TNF, NAT2, NLRC5, CYP3A4, PPBP, RIPK3, IL6, CHUK, SLC22A1, SOD2, GSTM1, SLC2A12, PTGS1, CYP2E1, CYP2D6, CASP3, ABCB1
